Source: Rummagene, which extracts columns of genes from supplementary tables. Genes are given as human symbols even where the study used another organism, and not in the table's order.

Genes (5): ARF6 RALA CDC42 RALB RHOQ
Column: phy2-2-e12116.pdf-2-Unnamed_1; phy2-2-e12116.nxml--Name
Caption: 13 polycystin‐2 interactors, and two out of seven Fibrocystin interactors in human urinary ELVs (**Table 3**)  PKD1, PKD2 and PKHD1 interactors in human urinary ELVsPKD1PKD2PKHD1ABL1CD2APCOL1A1COL2A1CTNNB1DIAPH1FYNPACS1PACS2RGS7TLN1TPM1TRPC1

Genes (8): ARF6 RAN RALB RAP1B RHOQ CDC42 RHOA RALA
Column: phy2-2-e12116.pdf-2-Human; phy2-2-e12116.nxml--Human_Ortholog

Genes (14): PAFAH1B3 SNRPD2 PSG8 PTCH2 PTCH1 RPS21 KRTAP4-4 ZNF226 DYNLL2 RAD17 NALF2 PNPLA2 OR10T2 TCF21
Column: phy2-2-e12116.pdf-3-Unnamed_0

Genes (22): PKD2 SIAH1 DIAPH1 RGS7 COL2A1 PACS2 TNNI3 CD2AP ABL1 GGA1 SPANXN5 TRPC1 BCAP31 FYN TLN1 COL1A1 PKHD1 TPM1 FN1 TNNC2 CTNNB1 PACS1
Column: phy2-2-e12116.pdf-4-Unnamed_0

Genes (13): TPM1 RGS7 CD2AP TRPC1 FN1 CDK16 SIAH1 TLN1 CTNNB1 ABL1 CAMLG FYN BRAT1
Column: phy2-2-e12116.pdf-5-Unnamed_0

Genes (14): ABL1 FYN TLN1 COL2A1 RGS7 CTNNB1 DIAPH1 PACS1 PKHD1 TRPC1 TPM1 COL1A1 CD2AP PACS2
Column: phy2-2-e12116.pdf-5-Interacts

Genes (25): CDK16 DIAPH1 RGS7 PKHD1 TPM1 CTNNB1 SPANXN5 PACS1 ABL1 FN1 COL2A1 TNNC2 TLN1 COL1A1 CAMLG TNNI3 SIAH1 FYN TRPC1 BCAP31 CD2AP BRAT1 GGA1 PACS2 PKD2
Column: phy2-2-e12116.nxml--Symbol

Genes (16): PKHD1 COL2A1 FYN RGS7 PACS2 PKD2 TRPC1 CTNNB1 TLN1 PACS1 PKD1 ABL1 TPM1 CD2AP DIAPH1 COL1A1
Column: phy2-2-e12116.nxml--Interacts_with

Paper: PMC4246586
